Paper: PMC12548284
Gene lists read by software from the paper's tables and supplementary files (Rummagene). Names were converted to human gene symbols, whatever the organism studied; row order is not kept.

Column: 40035_2025_514_MOESM1_ESM.docx-0-Antibodies
Genes (17): MAP1LC3C, GABARAPL1, GAPDH, MAP2, GABARAP, BDNF, SIK2, MAP1LC3B, MAP1LC3A, SIK1, GABARAPL2, DLG4, LAMP1, APP, BACE1, SIK3, GFAP
